Paper: PMC9201170
Source: Rummagene, which extracts columns of genes from supplementary tables. Genes are given as human symbols even where the study used another organism, and not in the table's order.

Column: atm-10-10-603.nxml--Female
Caption: associated with URSA. There were 22 pathogenic or potentially pathogenic mutations of 19 genes (**Table 2**)  The 22 pathogenic or potentially pathogenic mutations in 19 genes in patients with unexplained recurrent spontaneous abortionCOL4A2LAMA4FN1APPDNMT1NM_001379.4 c.2578G>A (G860R)THBS1MSH2ANXA5KDRPLK1POLR2BITGB1CCNB3BPTFMECP2SOX21MMP2BUB1BLAMA2
Genes (17): BUB1B, ZIC5, PLK1, BPTF, ZIC2, MMP2, POLR2B, GATA3, MECP2, TOP2A, APOB, LOC102724197, ITGB1, KDR, SOX21, MSH2, ATM

Column: atm-10-10-603.nxml--Male
Genes (13): FN1, ZIC2, LOC102724197, APP, BPTF, LAMA4, LAMA2, ATM, APOB, MSH2, COL11A1, COL4A2, DNMT1

Column: atm-10-10-603.nxml--No_of_abortions
Genes (11): BPTF, FN1, MSH2, THBS1, SOX21, LAMA2, APP, MECP2, DNMT1, ANXA5, CCNB3

Column: atm-10-10-603.nxml--Unnamed_8
Genes (10): LOC102724197, BPTF, LAMA2, LAMA4, ZIC2, APOB, COL11A1, COL4A2, MECP2, SOX21

Column: atm-10-10-603.nxml--Unnamed_9
Genes (9): LAMA4, MECP2, PLK1, BPTF, MMP2, COL4A2, POLR2B, SOX21, KDR
